Source: Rummagene, which extracts columns of genes from supplementary tables. Genes are given as human symbols even where the study used another organism, and not in the table's order.

Genes (1966): TBCD THAP1 DPM2 PLK4 GTF2B PSMB6 POLR3E RPS21 TELO2 KTI12 RPL36AL H2AC8 MASTL NUF2 THOC1 H2AC13 MZF1 UFM1 MCRS1 PABPN1 RPS8 SRSF7 DNAJA3 EWSR1 KAT5 ATP5F1E RPS7 MED21 NRF1 EXOSC7 TLN1 EIF3M MED1 THOC3 GPR61 TPT1 PSMD4 SF3B2 LRRC37B FARS2 GEMIN7 SRPRA PPAN DPPA2 SUPT6H SRCAP RBM25 GNL2 CS DDX20 TBCB BTF3L4 RAE1 INTS11 GCN1 YEATS4 SNRNP48 NUP35 SNRPC SETDB1 RPS6 CTPS1 DDX19A DCTN1 RPAIN BUB1 NKAP RPLP1 NAA50 LENG8 ANAPC2 GINS2 COX17 TGS1 KRTAP5-6 CHMP2A RBMXL1 PSMG2 TUBA1C RFK RNF139 PPIH SS18L2 RPS3A AARS2 RPL28 SIGLEC14 CEP68 LSG1 PDCD2 SF3A3 SNRNP70 DNM1L FAF2 TRAPPC11 ZBTB11 MRPS23 GMPPB TUFM ERAP1 RPAP2 MIS18A COX15 PPP6C PFDN2 POGZ PRPF18 ERCC3 DDX41 ANAPC5 SURF6 POTEG EIF3CL GOLGA8K MRPS12 PHF5A PABPC1 PRELID3B RPL26 SGO1 GPN2 RPS15 LAS1L ELAC2 RPL22 RPF1 PFDN1 NUDC RPL15 SNRPB NUP85 MRPS9 CDK7 C1D ANAPC15 BYSL ISCA2 ZCCHC9 EBNA1BP2 ACTB PPP1CB IPO13 PSMB3 RPP21 PPIL1 TAMM41 TICRR SKA1 MRPL13 NFS1 FAM25G KIF23 UQCRC2 EIF2B3 CRCP DCTN6 VPS25 DBF4 BCLAF1 BCL2L1 SEPHS2 COPS6 SBNO1 PARN RPS4X DPH3 WNK1 POLR1A MRPL15 MRPS11 STRIP1 POLR1C ACD SNRNP200 ATXN7 WDR18 TSPYL5 PLRG1 TUBGCP6 PPP1R12A CDK11A NCKAP1 DRAP1 DDX21 ALG2 NCAPH2 SLC7A5 NAPA MED10 RPN1 INTS7 EIF2S2 HPS5 ILF3 FDPS CCDC86 SSRP1 OSGEP DGCR8 TOR2A MT2A MRPL3 MMAB ZMAT2 DDX11 BARD1 GTF2E1 SF3B6 PNPT1 CACTIN PPAT SKIC8 MLST8 ARL5B MRPS21 THAP11 VPS41 RAD17 PPP2CA PDPK1 ATP6V1B2 PSMD14 NOP2 GTF2E2 UTP23 ALG1 KPNA6 KRTAP4-2 NCAPD3 DOLK TUBGCP3 NOL10 PGAM1 SUGT1 RARS1 CUL2 TXN SAP18 ORC3 ZBTB35 CDC42 AURKB TUBGCP4 BRD8 METTL3 GAR1 SEC61B INTS13 GEMIN8 MRPL45 LAMTOR3 MIS12 TBP TIMM22 TRNAU1AP DDX18 SF3B4 MRPL50 RPS13 KIF18A THAP12 CHMP6 FBXO5 PIK3C3 MRPS5 PGD BUD31 LRPPRC POLR3C UXT GRWD1 EXOSC1 MCMBP RANGAP1 SLC35B1 EMC3 UBA3 TARS1 ABHD11 NPAT ANAPC13 FNTA ELP3 MRPL54 CEP85 POLD1 ZNF133 RPL7 PWP1 SEC62 GLYR1 URB1 DYNLL1 TUBGCP5 RBBP5 CDCA5 NHLRC2 CDC27 ATP6V0D1 RPS29 YARS2 MRPS18B TFRC NUDT21 NUP205 SPTSSA GPS1 NUMA1 CACNB3 EMC7 MTREX NAGLU OR7A10 RRP15 UQCRB USP5 LSM6 TADA3 PIK3R4 PRORP DHX15 BRCA1 MRPS6 PSMA1 U2AF1 RNF14 RCOR1 DARS1 NUP62 DCLRE1B EXOC8 PRPF19 JAZF1 TSG101 DDX47 CCND1 AGAP6 TSFM RNPS1 SRBD1 SNU13 RTRAF CDIPT GINS1 ISY1 HNRNPK CFAP298 OSTC HAUS4 CXXC1 PAICS SRP9 DCTN5 TBL3 SEC13 RANBP2 DPPA5 HCFC1 RAC3 RPP14 ARGLU1 OR4K1 COQ4 SKA3 NPEPPS SARNP VPS28 TWF1 TXNL4B SART3 DHX16 PRC1 NDUFS5 PPP1R15B NVL RPL10A NCBP1 TIMELESS NUP153 ABCE1 PFDN5 HMGCS1 PGS1 PSMB7 CHAF1B SLC25A3 TFAM TFB2M AFG3L2 ACTR1A WDR26 LSM2 ATP5F1A PDCD6 SLC25A43 PDE8A PEF1 TIMM9 NUP54 MTG2 HLA-C NAF1 DCTN4 XPO5 URM1 PTMA KIN PDE4DIP VMA12 RPL13A ING3 HMGB1 SLU7 DIS3 DDX42 RBM42 NBPF3 POLR3F SLC25A10 GNB1L RAD9A MVK EARS2 INTS6 SFSWAP CDK9 MED31 RRM2B COX7C MKRN1 EIF4G1 DDX23 INTS1 POLR3D TIMM29 MED11 BUD13 WDR55 RACK1 PAF1 PDAP1 ANAPC4 VPS72 TMSB10 TNPO3 POLD3 TAF2 HSF1 EIF3F JMJD6 PTPN23 PTCD3 NPLOC4 TTF2 EXOSC2 MOCS3 PPIA MRPL49 MRPS7 RPL37A DNMT1 EIF4A1 RFT1 PSAT1 PRUNE1 PPIL4 TOMM22 CDC37 RPL8 RPN2 CTCF NUP133 NOMO3 GTF3C2 FAM86B1 IPO11 ARFRP1 UBB BUB1B CLK2 ZNG1E TBC1D3B BOP1 EXOSC3 UPF1 NOP53 PFDN6 H3-3A CHCHD2 PSMB1 NAA35 AURKA ECT2 GTPBP4 RPS2 SNAPC2 LAMTOR2 ELP2 TRIAP1 DHX33 RPS24 RTTN LSM5 RAC1 UTP20 SP2 SF1 OGDH ALG11 MTOR COPB2 ARPC3 CLTC SNUPN PHB2 RPA2 POLR3A ZNF687 UTP15 USP36 NUP88 IARS2 COPS8 ATP1A1 PHYH NPTN BMS1 STRN CSNK2B JADE3 WTAP NOM1 DNAJC1 RNF20 GTF2H3 PSMG1 PCID2 DOHH CEP43 HAUS1 COG4 ATR AFG2A MED29 CPSF1 VPS35 RPS3 DPY19L2 SAE1 TUBA1B ARGFX LETM1 CEBPZ H2BC11 TIMCC ATP6V1H MRPS31 AIRIM SETD2 ARL2 UQCRH RFC4 HSPA9 AP2S1 UTP3 PCF11 RPS25 CENPW TINF2 SRP19 SRFBP1 INO80 HAUS3 BRF1 TPI1 SLC9B1 SPC25 TRAPPC1 OR4N2 AQR SASS6 RPL14 RPL35 TIMM13 TP53RK ADAT2 RPL19 PRPF6 TMEM127 KCNA10 PSMD7 XRCC6 SRP54 KRTAP9-4 MOB4 RAD51C ATRIP TIMM10 TOP1 EIF3I SART1 ELL RGPD6 CDC23 TREML2 PYROXD1 PHB1 ENO1 AHCY E2F6 H2AC18 CKAP5 PRDM10 DPH6 NUBP2 CDC123 CCT3 ACTR2 IMP4 RMP64 GFER NEDD8 CDC40 SRSF2 PDCD7 NAA15 EIF3C PSMA7 DLST DDN H2AC4 DHPS PSMC4 ABT1 PTBP1 GMPS ERVW-1 POLR2E H2BC14 MMS19 SMG1 EXOSC9 PFN1 NT5C2 SSR1 DMAP1 RPAP3 RPL18A SKP2 NUBP1 PC PPARGC1B OTOP1 ZNG1A IGBP1 HSD17B10 DHX8 TSEN34 NDUFAF8 MYBBP1A CCNK HDAC3 DNAJC17 NUP98 TAF1B NBAS TRAPPC8 SGF29 MRPS27 SRP14 PIGH CDAN1 RPS20 CDC26 DNAAF10 VTA1 TMA16 THOC2 BIRC5 NLE1 DLG5 POP1 CRIPTO MED20 DIMT1 DDX59 GTF2A2 PDCD11 TAF1C PPP2R2D DR1 SNRNP27 RNMT UQCRFS1 CCT8 PPP5C TEPSIN MRPL36 MRPS25 KATNB1 SLC7A6OS MRPL39 MIOS DNM2 BCL2L2-PABPN1 HMGA1 MINDY2 HS6ST1 RBX1 ATP5F1B HEMK2 DDX27 MED14 COX6C ELOC AARS1 MED8 DNAJC11 NIP7 RBM17 NUS1 PNO1 BCAR1 POLG2 MED22 PRKRA CMTR1 PWP2 HYPK HNRNPL PSMC1 PSMC6 ZNF763 MIS18BP1 NAMPT WDR5 AGAP5 WDR75 POLR1H CHCHD4 NAT10 MRPL34 INTS4 CCNH DDX5 LCE1C UROD CNOT2 TMEM240 TMEM258 GAPDH RTF2 CIAO1 C11orf24 IMP3 BRD4 CUL1 CCT6A FDXR MNAT1 SYF2 SETD1A TUBGCP2 EXOC5 RRP1 CTR9 MYBL2 YARS1 GTF2F2 POLR2K GEMIN4 CHAF1A VARS2 SMU1 C1QBP PSMA3 CLSPN ZNF207 ASF1B GOLGA6L6 MSTO1 PRKAA1 DAP3 ORC6 RCL1 ELP6 PRKDC RACGAP1 NOP9 RCC1 ALDOA MRPL12 ATP2A2 KNL1 EIF3L EMC4 YPEL5 RPL36 RBMX DSN1 OR1D2 PRPF40A HUWE1 MRPL43 ALYREF CPNE7 NSMCE3 PRAMEF6 CTDP1 KRTAP4-11 RBM22 PUF60 ACIN1 CFDP1 ARF4 RRP12 MRGBP COPS2 RNF113A RPS28 TRMT112 XAB2 PYM1 EIF3B KIF11 RNPC3 KLC2 FARSA POLR1E GFUS PRPF31 FAM32A PRKAB2 METAP2 CNOT9 TCOF1 SMC1A SRF CLNS1A EEF1A1 ZNG1B KANSL2 GUK1 MCM3AP EPRS1 METTL17 RRM1 WDR46 PSMD11 EIF4B ZNF492 UTP11 NDUFAB1 GJA3 HSPA5 SAMM50 METTL14 TRNP1 THOC7 WDR12 RPL7A HSP90B1 PARS2 RPLP0 SUPT4H1 H2BC13 UBE2N PAM16 SRPRB HAMP PMPCB CCNB1 POLR3K AQP7 TBC1D3H ZC3H8 RPL31 NAA10 ARMC7 VHL CBX1 SYS1 WARS1 SSBP3 STAT5A MAK16 TCERG1 XIAP RBM4 ZFC3H1 NDUFA6 CHTF8 TTK CEP192 BIRC6 BUB3 MED6 ATP5F1C TIMM23 H2BC15 GLE1 PSMD2 CHCHD1 EIF2S1 CCT5 DRG1 LAMTOR4 TNNT2 NASP H2AX PSMC2 OR7A17 ATP6V0B MAX IARS1 GTF2A1 SLBP HAUS5 SARS2 TOMM20 KAT8 SMNDC1 DDX6 ZFP69B AURKAIP1 ZNF407 RTCB DYNC1H1 WDHD1 NUP155 CILK1 AAMP UFD1 MTBP RNF4 EIF5B TRMT5 GTF2H2C RILPL2 UBTF SENP6 TPX2 POLR2L CENPA COA7 PSMD3 EDC4 MRPS35 TARDBP PSMG3 CCNG1 IFITM2 PSMB5 RBM48 ISG20L2 EXOC3 HSPE1 EIF5 ACTR6 DDX54 GART SMC4 ATP6V1D PNKP NOL6 KRAS KRT8 KRTAP5-10 UBL4A WDR77 CDC6 DAD1 MTFMT MRPL10 EIF4A3 COX4I1 PRRC2A LARS1 MRTO4 RPTOR PCBP2 STARD7 RPS15A UBE2I NOC2L NCAPD2 HSPD1 RPL5 RUVBL1 SUMO2 SDHC CCDC174 MSRB1 LSM4 DCTN2 SNRPD2 SMARCE1 AKIRIN2 MYO1H SNRPE DTYMK CCDC137 CENPE ACOT12 POU5F1B DYNC1I2 NDC1 NOL9 POLE2 PPRC1 PI4KA RPL35A ATP6V1F FLAD1 MRPL21 DHODH CENPK PAPOLA NCAPG KRTAP5-7 SNRPG HIRA DDX56 MCM2 GGPS1 SERBP1 TMED2 MRPL4 HNRNPR PPP4R2 ATP6V1E1 ATF4 WEE1 SCFD1 ZCRB1 KRT10 ETF1 SRRT EEF2KMT DDX10 RMI1 RPP30 NRBP1 SEC16A NHP2 PAK1IP1 UBL5 RIOK2 MRPS10 CSNK1A1 TBC1D3C CFL1 RHOQ PRPF8 SNIP1 CENPH NFKBIE EIF6 RPLP2 COPS3 PSMD8 NUDT4 RPL23A SMC3 CYP4F11 KIF14 VPS13D SFPQ MCM4 U2SURP PSTK RPS14 CBLN1 RSL24D1 ARPC4 GRB2 CHTOP NUDCD3 ZNHIT2 HINFP DNAJC8 PTK2 PREB KRI1 MOG FAM133B RBM28 RBBP6 ACTL6A HYOU1 XRCC3 SLC4A5 CYCS NPM1 C9orf78 RPL32 TFIP11 MZT1 PRMT5 DUT EIF1AD EEF1G PPP1R8 PPP1R2 SNRPD3 REV3L MRPL38 DNTTIP2 PHF12 ATP5ME RPL41 DHDDS MRPL9 MED9 GBF1 PSMC3 SRP72 SDHD NDUFA13 CCNA2 TRAPPC3 ANKRD11 TDRD3 ABCF1 NR2C2AP URI1 ZNHIT3 NDOR1 NPM3 MRPL53 SUPV3L1 PRPF3 NOL8 THOP1 FARSB NOP16 GSDMA EPOP TBCE TRIM49C EXOSC5 NDUFA2 KICS2 TBC1D3F EXOC7 TTI2 NDUFB6 CPSF3 POLR2H H2AC14 MRPS22 KARS1 TSEN2 NEDD1 TONSL GINS4 TBCA UBAP1 CIAO3 NBPF11 SNRNP40 POLR3B NELFA TSR1 USP7 CIAO2B CDK1 STRAP PAXBP1 RPL18 TRA2B IQGAP1 RNGTT CARS1 DKC1 MRPL27 FASTKD5 TSEN54 TIMM44 GGTLC2 GPN1 HNRNPM PPP2R3C MRPS16 INCENP EXOC2 CDC45 RPS27A CCNL1 TUBB PAFAH1B1 XRCC5 RFC3 MST1 BRK1 SPC24 COX5A PNN POP7 EEF2 COASY POLR3H SAP130 POLRMT ZNF253 TTI1 GSPT1 ZBTB17 GTF2H1 NOB1 FXN PPIL2 MPHOSPH10 PLAGL2 TANGO6 NOC3L NSA2 SNAPC3 MED4 PPWD1 UBA2 ZFR RPL4 KDM2A TUBB8 ZNF559 KPNB1 NUP160 TIPIN RBM19 METTL1 KDM8 POLR2C NXF1 FNTB EIF3H PSMC5 ESF1 SEC61G MRPS14 SNRPF ATP5MG POLR2F MED18 DDX51 CCAR1 RHEB PRIM1 ERCC2 SLC39A7 PPP2R1A EIF3D INTS2 ICE1 DNM1 TTC4 TOMM40 BCS1L SRRM2 DDB1 PSMD6 NOP14 EIF2B4 PSMA2 MAPKAP1 EXOC4 TAF6 LSM11 PPIE RPL3 RNF8 TSLIG1 CHERP RPL27A CDC73 UBQLN4 SOD1 GET3 MYC HMGN2 PKM RPL9 ATP6V1G1 INTS8 OR2T29 SMN2 PTPA COPG1 CLP1 NFRKB NCAPH IFITM3 CWF19L2 COG2 TEX10 RUVBL2 ATP5MF-PTCD1 TADA2A KRR1 CSTF1 BRIX1 CNN2 MED17 WDR24 DHFR2 WDR43 TEDC1 GEMIN2 TUT1 PPP1R11 THG1L PTPMT1 CHD4 CENPM PMF1 SRSF3 CPSF6 VPS33A ORC1 ECD COG6 RAD51 RPL36A C19orf53 TRAPPC2 RBM8A YTHDC1 HARS1 H2BC9 ZNHIT6 PELP1 CHMP4B MICOS10 CHMP1A ARIH1 RPL34 EXOSC4 CENPN SNW1 NARS1 FOXL2 PSMD12 TRIR RPF2 RPL38 PCBP1 YJU2 LUC7L3 CWC22 NKAPD1 DDX24 SNRNP35 TBC1D25 OR11H1 TERF2 YY1 MED12 GEMIN5 GEMIN6 RPS16 RPS12 PPA1 HMGCR TOP2A IPO7 CYP2A13 UTP4 RUMY2 CENATAC MCM3 RPL11 RPL29 ATP6V0C RIOK1 POLR2A PRPF38A USP39 POP5 CCT7 GOLGA6A WDR7 XPO1 WDR74 SLC25A26 UBA52 KCMF1 U2AF2 USPL1 EP400 SRSF1 HAUS6 GTF3C1 SUGP1 ELP1 EIF1 EIF2B1 MFAP1 ESPN PISD NELFE CHMP7 EIF3A WDR25 SDC1 EXOSC6 MRPL32 RABGGTB MCM5 DHFR FOXD4 CNOT3 GTF3C6 NOP56 NOLC1 SF3B1 SPDL1 MEX3A KRABD5 LRRC37A3 SEH1L TTC1 HNRNPU UQCC2 DCTN3 CINP SF3B5 MRPL14 ZNF284 TERF1 VIRMA RBBP8 RPL6 PSMG4 AAAS GNL3 PSME1 RPS5 SNAPC4 EIF4G2 EMC1 NCBP2 EXOSC8 ZNF830 CDCA8 DTL PSMD13 RPS26 TACC3 NUCLEOLIN MAT2A SMG5 NSF MRPL2 ACTR10 RFC2 EXOSC10 RPS18 PGK1 SF3A1 ANKRD36 AK6 ACTR8 OPA1 PRPF4 RBM39 SINHCAF CFAP20 RPL10 MRPL18 YBX1 CBLL1 GRPEL1 NFYC PRKRIP1 STX5 ATP5PO VPS18 YAE1 VCP ADSL NAA20 RPL30 CPOX NDC80 TRAIP PMPCA MAD2L2 WDR33 SPTLC1 RPL12 RPE COG1 SHQ1 ZNF317 UFL1 LSM7 KLHL11 MVD ANKLE2 LRR1 LTBP3 CAMLG TRRAP ZC3H13 JMJD1C WDR1 SKP1 BANF1 RPA3 POLR1F H2BC3 RPL27 SMARCB1 MTPAP SCAP FEN1 RTF1 CDT1 GTF2H4 MRPL33 DONSON CSTF3 PSMD1 NOC4L TSR2 SPOUT1 RARS2 MCM6 VARS1 RAD21 SNRNP25 ADRM1 MARS2 SNAPC5 POLE INTS5 RIC1 ORC4 BPNT2 DHX37 SCGB1C1 TOP3A SRSF11 PFDN4 SGPP1 MTX1 MED27 GFM1 ADSS2 H2AC17 DDX52 RPS19 ESS2 PPP1CA ZNF574 ACTR1B YRDC DDX46 MCM7 CRLS1 MED26 H3C13 RRN3 LIAS CDC5L RAN PSMB4 GTF2H2 AHCTF1 PRELID1 OGFOD1 NPIPA1 TCP1 DYNLRB1 DNAJC9 STX18 ANAPC10 USF2 CHEK1 RNF40 NAA25 RPS23 BRF2 SDHAF2 SDAD1 UTP25 CHMP5 NOL12 EIF2B2 ARL4D REXO2 RPL7L1 SPATA31A6 GTF3A H2AC20 POLR2D LYRM4 HAUS8 NPIPA5 PRAMEF5 XRCC1 MRPL16 IFT25 ARMC6 MED7 VPS51 PKMYT1 NRDE2 SRSF6 METTL16 SOD2 EIF1AX ZBTB48 EXOC1 SUPT5H TPR NAPG PELO SUPT16H ILF2 ZW10 PSMA6 CDC7 RINT1 ICE2 LZIC SF3A2 POLR2I WBP11 ANAPC11 RBM14 MRPS24 CIAPIN1 CEP131 EIF3G MAPK6 LPA SMG6 MAD2L1 SIN3A SNF8 CNOT1 INTS9 OR4F21 UBR4 YEATS2 NUP58 AP2M1 FAU CTNNBL1 CAP1 PGGT1B LSM12 TRNT1 PRMT1 TARS2 FCF1 USP17L5 RPL21 BRCA2 TUBG1 AFG2B MANF CENPT YJU2B NIFK RPL17 USP37 MAU2 PSMA4 MRPL57 RPL13 CDK17 SRRM1 RRP9 ZNF160 ATP5MF HGS ROMO1 RFC5 SNRPA1 SNAPC1 RPSA NSL1 COG3 SF3B3 CSE1L RPS19BP1 CCDC59 EEF1B2 RPS27 MRPL41 PGAM4 WDR3 COA5 UBR5 XRN2 PDRG1 HSCB H3C15 PRPF38B OIP5 NDUFAF3 LTO1 HNRNPC SMC2 MYCBP DHX36 HJURP COX11 NOP10 FOXD4L6 NAE1 TM7SF2 VMA22 HOXC10 PLA2G10 ZRANB2 COPA MRPL55 NOPCHAP1 BUD23 ZNF468 TFDP1 GOSR2 DBR1 NUP214 SEC63 CYS1 MED28 YKT6 BORA POLR2B DDX55 NAA38 CDC20 FBLIM1 ELOB CNIH4 TXNL4A UQCRQ CRNKL1 RCC1L MEPCE TVP23C BPTF AATF PES1 WDR82 UNC50 IK NELFB PPP1R10 UBA1 GRSF1 LONP1 MED30 LSM3 MRPS34 GTF3C4 EIF4E NUP107 RPA1 TBCC OR2T5 UBE2L3 FTSJ3 HSD17B12 TAF10 TEN1 NUTF2 POLR2G POLR1B COPB1 TAF5 RSRC2 EIF2S3 UNC45A POLA2 PPP1R7 NMT1 MRPL19 INTS15 BCAS2 NDUFA11 UPF3A COG8 UTP18 C1QTNF4 HNRNPH1 ELP5 PDHA1 PLK1 RRM2 TUBE1 CCT4 ERH EIF5A POLD2 PCNA ZMAT5 SON SYMPK H2BC18 RPL23 PSMA5 RPL37 CDC16 ARCN1 THOC6 MRPL35 LCE1E MRPL28 CPSF4 CHORDC1 ESPL1 DDOST RAB6A YPEL1 NDUFB8 RPS17 GOLGA6L1 RBBP4 PPP4C MDN1 WBP1 BAP1 PPY GALP MBTPS1 RNF168 LTV1 TRAPPC4 BDP1 NCAPG2 MSANTD3 MRPL46 LARS2 COX5B CENPC DDX1 COPE NOL11 RABGGTA CDK2 ALG14 COPS5 UBC CCT2 CAPZB RPS11 GINS3 OLFML3 RPP40 ATL2 CTU2 NOS1AP THOC5 GTF3C5 PDCD5 SEC61A1 UQCRC1 GABPA SDE2 CADM4 FIP1L1 RRS1 TRAPPC5 USP8 COX6B1 NSMCE1 TAF8 ATP6V1A UBE2D3 ISCU ANAPC1 ATP6V1C1 TTC27 PHAX H2AZ1 DENR SACM1L TOE1 COPZ1 EIF3E UPF2 ZC3H18 CTDNEP1 MAGOH TAF7 SPCS3 IPO9 UBA5 NACA RPAP1 EFTUD2 RSL1D1 RAD51D URB2 SSU72 STIL SBDS ZPR1 BANP PSMB2 WDR70 RPL24 NOL7 MMS22L SPCS2 E4F1 POLR2J INTS3 COPS4 INTS14 NPB USP10 TOPBP1 CPSF2 SAP30BP RPP38 NOP58 HAUS7 NMD3 GLRX5 SRP68 TAF1D DICER1 SRSF10 MRPS26 DYNC2I1 FRG2 LSM8 HECTD1 DDX49 DPAGT1 HEATR1 NDUFB4 NFYB ABCB7 GPN3 COX10 ZNF335 CYC1 VMP1 KANSL3 RRP7A GSTT2B NUP93 ANLN FNBP4 UBE2M ZNF676 NUP43 SNRPD1 SPRTN FBL HARS2 DHX9 RPS9 OGT NFATC2IP SMC5 ATP5F1D EIF2B5 CMPK1
Column: elife-57761-supp2.xlsx-Supplementary_file_2-Unnamed_4
Caption: in at least one cell line and following the removal of core fitness genes (**Supplementary file 2**)  List of core fitness genes from four different sources

Genes (33): EGFR FASN TXNRD1 ERBB3 NDUFC2 TUBB4B CDK6 FKBP1A HDAC2 NDUFB3 NDUFB9 NDUFA8 POLA1 CDK4 NDUFV1 NDUFS2 PDE4D ERBB2 GRIN2B NDUFS7 IMPDH2 PIK3CA KEAP1 UGCG NDUFB2 TYMS JAK1 ESR2 NDUFB7 NDUFA9 PTGER4 NDUFA3 FGFR1
Column: elife-57761-supp5.xlsx-Supplementary_file_5-Supplementary_file_5_-_Classification_of_the_918_non-core_essential_genes_based_on_target_tractability
Caption: previously defined frameworks (Behan et al., 2019; Brown et al., 2018; Figure 2E and **Supplementary file 5**)  Classification of the 918 non-core essential genes based on target tractability

Genes (7): MAPK1 DOT1L CDK8 CDK12 IKBKB CSNK2A1 IGF1R
Column: elife-57761-supp5.xlsx-Supplementary_file_5-Unnamed_1
Caption: previously defined frameworks (Behan et al., 2019; Brown et al., 2018; Figure 2E and **Supplementary file 5**)  Classification of the 918 non-core essential genes based on target tractability

Genes (5): KAT2A MCL1 SRPK1 BRD2 MEN1
Column: elife-57761-supp5.xlsx-Supplementary_file_5-Unnamed_2
Caption: previously defined frameworks (Behan et al., 2019; Brown et al., 2018; Figure 2E and **Supplementary file 5**)  Classification of the 918 non-core essential genes based on target tractability

Genes (145): RELA TAF1 UBE2T NCF1 JAG1 ISG15 MRPL17 HSP90AB1 YAP1 SLC2A1 FDX2 ACLY MCAT RAP1B FCGR1A WDR48 MRPL24 RANBP1 UBE2K CASTOR1 DAXX FOLR1 GMNN PKN2 MARK2 RAD1 MAP2K7 PMM2 VWF CAD YTHDF2 MAP3K7 PHIP RNF31 MRPL22 SOS1 RMI2 MRPL51 B4GALT7 RAB1A NCOA5 MRPL23 GAK LGALS9 PITRM1 TEAD1 H3C14 BAK1 RBM5 UGP2 UAP1 DPY30 KMT2A RHOA MRPL20 METAP1 CSK VPS16 RNH1 STAG2 BLM UMPS MRPL37 OTUD5 ADAR MRPL42 GFPT1 HSPA8 RTN4IP1 MRPL11 WAPL MRPS30 GALE DDX39B AIFM1 MRPL47 RIPK1 FDX1 DCPS PARVA NCOR1 CANT1 EIF4E2 SNRPA PMVK DLD GRK2 CDC25B LIG3 PEX5 GGT1 KPNA2 ATP6AP2 LDLR EHMT1 SCD MRPS18A BCAP31 ARF1 RAB7A LCMT1 MRPL58 HUS1 MRPL40 CD44 H3-4 CASC3 GPI PRP4K RRAGC RBBP7 AXIN1 CCNC SRM BRPF1 PTPN11 GGA1 H3C8 RAB10 RAB5C VRK1 HK2 PDS5B H4C12 INS FERMT2 MTHFD1 IDI1 SMS EHMT2 MRPL44 LDHA BIRC2 GNPNAT1 MRPL52 AMD1 SEPHS1 SEPSECS ATOX1 GABARAP TKT CSNK1D PAPSS1 G6PD TNPO1
Column: elife-57761-supp5.xlsx-Supplementary_file_5-Unnamed_3
Caption: previously defined frameworks (Behan et al., 2019; Brown et al., 2018; Figure 2E and **Supplementary file 5**)  Classification of the 918 non-core essential genes based on target tractability

Genes (19): ILK ITGAV SUV39H2 RNASEH2A SCO1 TRAF2 ACACA PPP2R5C TPRKB PTP4A1 SCO2 SMAD4 SHC1 PDCL2 UFC1 BSG NEURL4 UBE2H PALB2
Column: elife-57761-supp5.xlsx-Supplementary_file_5-Unnamed_4
Caption: previously defined frameworks (Behan et al., 2019; Brown et al., 2018; Figure 2E and **Supplementary file 5**)  Classification of the 918 non-core essential genes based on target tractability

Genes (21): TRIM28 MRM2 VDAC1 STAMBP FH ERI1 HEXIM1 MAPRE1 KIF22 PDCD6IP USP14 FBXW7 VPS4B NR2C2 NFKB2 SSB AHCYL1 DTD1 ARHGAP11A ERCC4 NFKBIA
Column: elife-57761-supp5.xlsx-Supplementary_file_5-Unnamed_5
Caption: previously defined frameworks (Behan et al., 2019; Brown et al., 2018; Figure 2E and **Supplementary file 5**)  Classification of the 918 non-core essential genes based on target tractability

Genes (25): PIP5K1A ITGB1 PAK2 JUN TLK2 CIT SLC16A1 NPY4R PPME1 MAP2K3 TUBA3D USP9X CNOT7 BRD7 ITGB5 TLK1 IKBKG NFE2L2 CDC25A SLC11A2 OGA PTPN12 MPI CHUK ST3GAL1
Column: elife-57761-supp5.xlsx-Supplementary_file_5-Unnamed_6
Caption: previously defined frameworks (Behan et al., 2019; Brown et al., 2018; Figure 2E and **Supplementary file 5**)  Classification of the 918 non-core essential genes based on target tractability

Genes (21): RBM10 GLRX3 SLC25A5 WARS2 ITGA3 FKBP9 ZRANB1 TRPM7 TUBG2 TIPARP EXOG FUT1 NRDC TUBD1 DUSP10 INPP5A GPX4 LMTK2 CYB5R4 ENDOG MTMR4
Column: elife-57761-supp5.xlsx-Supplementary_file_5-Unnamed_7
Caption: previously defined frameworks (Behan et al., 2019; Brown et al., 2018; Figure 2E and **Supplementary file 5**)  Classification of the 918 non-core essential genes based on target tractability

Genes (273): HNRNPA2B1 B3GALT6 ORC5 SKA2 SMG7 FIS1 POP4 FBXW11 ATP13A1 DNAJB11 GNAQ TAF4 GNA11 EGR1 BAZ1B DROSHA SNRPB2 LMNA PLAA USP18 E2F1 NUP188 CRKL CIP2A EDF1 CFLAR EFNA3 POLE3 KDSR ACTG1 JTB PGP PQBP1 TBL1XR1 MNT CKAP2 CRK SEL1L FBXO7 PCM1 IRF2 SLC4A7 THRAP3 TMCO6 TSEN15 TNFAIP3 PTTG1 EHF TMED10 SEL1L3 ACSL3 CCDC12 DOCK5 SLC35B2 SFR1 RAD51B LARP1 STX4 TIMM8A XYLT2 SYVN1 TTC7A POLR1D NTF3 ALG6 SOCS3 SREBF1 COQ3 ZBTB7A MYL6 ZNF148 POT1 CYB5B SPICE1 FANCD2 ATP6V0E1 ABCD1 SIGLEC11 RAD23A PLEKHM1 ALG8 SOX9 TFPT AASDHPPT E2F3 CAND1 ERCC6L ARPC2 MED25 MKI67 CLCC1 PICALM AP1S2 EFR3A RBM15 FOSL1 TEFM KLF16 CHMP1B GIGYF2 BCL2L13 BNIP1 UBA6 RB1CC1 VANGL2 FOXM1 PCDH7 MYH9 YME1L1 SAFB POU2F1 NXT1 FAM50B KIF15 TRMT10C GAB1 TRIM25 CIRSR TSC22D2 OSBP CCP110 RBM26 TSC2 PGM3 PNISR ARRB2 ATRX RICTOR FZR1 DDX28 WWTR1 HMMR STN1 SLC35A2 PGLS VPS52 ESCO2 CARS2 JUNB NAIP MESD VPS54 RMND1 KLF3 DPM3 SAR1A SLMAP ATXN10 HOXA9 SMARCA5 LARP7 FADD SSX4 EAF1 ATG9A MED23 KLF5 TRAF6 NSMCE2 UTP14A NGDN ACOX1 SYNCRIP BTG1 TSR3 MBD2 ELAVL1 IL9R IREB2 ZNF37A PPA2 E2F4 MCOLN3 TRIP13 MPHOSPH8 ASPM WRAP73 BNIP3 MCPH1 ISCA1 ELK1 MT1E MFN2 RNF114 EMC2 ZNF532 DIAPH1 ZRSR2 NIPBL GTSE1 B3GNT5 KIF18B B3GNT2 SURF4 TM9SF2 VPS53 ARHGAP29 BTAF1 SLC3A2 SLC38A2 CTU1 UBE2C CEPT1 PTGES3 SLC19A2 FCHO2 FERMT1 UBAP2L FANCI UBE2V1 XRCC2 REXO1 F8A3 DCP2 POMP DLGAP5 CCDC6 CUL3 KLF4 EXT1 PDSS1 ZFP36L1 SRSF9 SCYL1 ARID2 SEC31A ACO2 AMBRA1 MAD1L1 SPAG5 FBXO11 UBE2Z THUMPD1 KNTC1 UVRAG ICE1 MTA2 CD151 IDH3A FANCA GOLT1B KIF20A CHST8 EXTL3 SMC6 H2AC6 GPRIN2 ASH2L ZWILCH SKIC2 USB1 PEX10 GCNT2 RPIA NUP50 ALS2CL CREB1 SLC31A1 RSU1 TNIP1 ZWINT H2BC5 DARS2 TRIM37 VPS45 KIF4A LIG1 FGFR1OP2 SMARCD1 DNAJA1 TIAL1 BRAP ECSIT
Column: elife-57761-supp5.xlsx-Supplementary_file_5-Unnamed_8
Caption: previously defined frameworks (Behan et al., 2019; Brown et al., 2018; Figure 2E and **Supplementary file 5**)  Classification of the 918 non-core essential genes based on target tractability

Genes (363): UBE3D SPNS1 HAPSTR1 TAF1A PPP2R2A CCDC106 GTF2F1 CDC50A ATP5PF BACC1 BOLA3 FKBPL RUMY4 CMTR2 RGP1 GPKOW GATC RABL2B ZBTB39 ZSWIM8 NAA30 CCDC22 MSL1 RBMX2 CSDE1 ANKRD52 ATP5PB FERMT3 LCN15 TRUB2 ZNHIT1 NSMCE4A BRAT1 RAPGEF1 ICE2 PHF23 NOSIP CFAP20 CNOT4 EAPP C2orf76 PUS3 HNRNPH3 ASCC3 PCYT1A TAGLN2 SYT15 FOXRED1 SLC25A38 CAPRIN1 ACTR3C HAUS2 ASCC1 FUBP1 RANBP3 EIF4ENIF1 PINX1 DHX38 EIF3J PRR13 EMB RBM33 MRPS18C NSFL1C ENY2 ARID4B CMIP DOLPP1 CNOT11 XPOT MAD2L1BP ZCCHC7 TFAP4 MCTS1 LEMD2 THAP3 IST1 LSM14A MARCHF5 KRTAP21-1 MROH6 ZNF511 C19orf25 TENT4B ATF7 MAEA TAF6L FITM2 MRPS28 PMF1-BGLAP SEC23IP GTPBP3 RRAGA SSBP1 SRRD GPATCH8 VMA21 POM121C ALG13 DHX35 HAPLN4 HELZ DDA1 TMEM201 PUM3 CSTF2 APIP MRPS33 YIPF5 LIMS3 DHX30 DNLZ KRABD4 EIF1AY FSAF1 ZBTB12 MPRIP TADA2B ZNF638 NDUFAF7 RAMAC TRMT6 NARS2 LCE2A SLIRP IFT80 CHMP3 GATB POC1A USP34 RPUSD4 C18orf21 MED19 RPUSD3 PABIR1 COMMD4 FLII CENPL TMEM230 MTX2 CCDC51 LRRC57 SNAP23 ANKHD1 AMBN TRIM73 CENPP POLR2M DSTN ARHGAP11B ADAT3 IER3IP1 TRMT61A THAP5 SCRIB TM2D1 WAC VCPIP1 ZNF236 XRN1 TECR UBIAD1 PYURF CWC25 GTF3C3 DNAJB6 ATP5PD H2AC15 WDR83 UPK3BL1 CLASRP CDIN1 GCSH YIPF6 ARMC10 SLX4 COX20 ANKRD17 DYNLT1 FBXO42 DHRSX KPNA4 RPRD1B SUDS3 PHF10 PCNX3 KRT86 NELFCD GET1 NUFIP1 CTC1 UBE2S SREK1 ARID4A FOXK1 FEM1B NGRN ZC3H3 ATMIN STT3A ZNF285 LUC7L2 CCDC152 TBC1D20 VPS4A MED16 HTATSF1 CEP295 HSBP1 CENPQ LIN7C ARMC5 ABRAXAS1 PDCL ZC3HC1 POTEJ TM2D2 LYRM2 PAXIP1 ERAL1 RBM12B COA7 LAGE3 TMEM242 YIPF2 POLR1G MATR3 NFU1 ATP6AP1 ACTR3 CEP44 TEAD3 CENPO COG7 UFSP2 DMAC2 TMEM119 GPS2 KCTD10 GNL3L RAB35 GTF2IRD2B HEATR3 CENPU MTO1 PHF6 PPP1R14B CWF19L1 UTP6 ELOF1 RPP25L SLC39A10 ZNF706 COQ2 PPP2R5E RTEL1 MTRF1L INTS12 FAAP24 VBP1 LSM10 RALGAPB GCAT LIN52 RNF217 TMEM41B SHOC2 CHCHD3 GPATCH1 XAGE3 VPS37A BTBD9 NUP37 TAF12 MTG1 ANKRD49 MPDU1 TFB1M MBD3 IRF2BP2 METTL15 UBE2NL SMARCAL1 INO80B CHD8 WDR36 TM2D3 VEZT TBC1D7 FLCN MIPEP EPG5 TBC1D31 GABPB1 BOD1L1 HIKESHI TRIM49D1 TIMM17A CNEP1R1 ZFX TIMMDC1 EEFSEC WDR73 ELP4 CENPI GTPBP8 TOMM70 PRCC DEFB125 SLF1 SPRING1 LIN37 CEP97 UBE2G2 BCCIP MRPS2 DEXI TMEM165 YPEL3 HSPA13 POM121 EPC2 TM9SF3 STEEP1 ZFP91 ZNF593 HNRNPF GOLPH3 RNF103-CHMP3 USE1 HEPN1 CRCT1 MED24 ZZZ3 RIF1 TEDC2 AP2A1 QRSL1 KANSL1 DHX29 CFAP410 SLC25A46 PPP6R3 DUXA VTI1B LENG1 EIF3K PIGY NDE1 CDK5RAP3 RIC1 ARHGEF7 DPH2 GMCL1 CARNMT1 GET4 INTS10 DUS1L DPH1 C1orf122 KIAA2013 TCEAL7 TOX4
Column: elife-57761-supp5.xlsx-Supplementary_file_5-Unnamed_9
Caption: previously defined frameworks (Behan et al., 2019; Brown et al., 2018; Figure 2E and **Supplementary file 5**)  Classification of the 918 non-core essential genes based on target tractability

Genes (43): CREBBP OGG1 PTEN UPF3B HLA-B DDX3X SMARCE1 TP53 SPTAN1 FRG1 ARID2 CASP8 RASA1 HLA-A HRAS PMS2 ASXL1 RBM5 KEAP1 VHL PALB2 TNPO2 DCC PABPC1 ARID1B WRAP53 FANCA DLC1 EPHA2 RAD54B CDKN2A KANSL1 PIK3CA TP63 DHX15 NOTCH1 ZFP36L1 RICTOR CBLC KMT2C NFE2L2 FAT1 FXR1
Column: elife-57761-supp4.xlsx-Supplementary_file_4-Supplementary_file_4_-_Details_of_driver_mutations_in_43_genes_identified_from_whole_exome_sequencing_on_21_OSCC_cell_lines
Caption: examine if there is any differential dependency associated with the mutations (Figure 2C and **Supplementary file 4**)  Details of driver mutations in 43 genes identified from whole exome sequencing on 21 OSCC cell lines

Genes (44): AJUBA HUWE1 KEAP1 B2M TP53 CDKN2A EP300 KMT2B KRT5 FBXW7 POM121L12 ZNF750 SMAD4 NSD1 RHOA CUL3 RAC1 FAT1 PIK3CA FGFR3 MYH9 ARID2 CASP8 PTEN NOTCH1 FOSL2 ARID1A CYLD TGFBR2 NF2 HLA-B KMT2D NOTCH2 EPHA2 RB1 ASXL1 FLNA RASA1 HRAS CTCF MAPK1 KDM6A HLA-A NFE2L2
Column: elife-57761-fig2-data1.xlsx-Figure_2B-Figure_2B_-_CRISPR_scores_for_44_HNSCC_cancer_genes
Caption: Analysis results of targetable genes and pathways in OSCC

Genes (154): LIFR HYI CDC25A KRT8 SLC43A3 OXCT1 RFC3 FSD1 DDIAS TFAM PPP1R14B SKA3 PTX3 KLHL23 E2F1 NT5DC2 KPNB1 XRCC2 NOL9 IFRD2 SF3A3 HEATR1 FAM169A CHML FUT4 MCM4 RASAL2 E2F2 CDC6 AXL FANCD2 SLC7A5 RAB3B AKT3 WWC1 CCT2 TOP3A PRAG1 HGH1 AMOTL2 KIAA1549 TRAIP COPS3 CCDC85B MOK EXO1 BRCA1 CHMP2B GEN1 THBS1 GINS1 RAD54L FOSL1 KRT80 ATAD2 MYBL2 TERT NUP107 PUSL1 CERKL IARS1 POLR3B TRIO NANOS1 SURF2 FAM216A MRPL1 SCML2 DCUN1D5 PRKAR1B DHX9 MYH15 RPS6KA4 DACT2 FLNC NKX1-2 BDNF STAG1 STIP1 RAF1 NEURL1 TRIP13 EIF5 CYP24A1 SPINDOC TCHP ALOXE3 CLCN4 DIAPH3 NMT2 ALYREF KRT18 NUP54 NOCT CSE1L TEAD4 RAD18 PTPN11 PARP1 RBL1 TRNP1 CST6 CTNNAL1 URB2 TNFRSF10D BRCA2 TAF5 IGFL1 STARD13 TMPO POLA2 ANKRD33B CXCL5 TONSL C12orf75 CRY1 USP1 KLC2 CTPS1 USP37 AIF1L FRMD6 PRKDC ZNF695 MRPL37 KNTC1 ATPSCKMT LRRK1 DTL CHPT1 ITGB2 BMPER SPAG1 CENPO WDR43 SLC7A2 DHX37 SGK1 SUV39H2 DNAJC6 PPP6R3 ANXA3 ZNF718 DARS2 MCM2 CALB1 ITPK1 ANKRD13A TRIML2 TMEM123 CLSPN C11orf68 NUP155 GPRC5D
Column: elife-57761-supp6.xlsx-Supplementary_file_6-Supplementary_file_6_-_Differentially_expressed_genes_DEGs_used_to_derived_Z-score_for_computing_of_dependency_scores
Caption: based on the OSCC cell lines with validated dependency (Figure 6—figure supplement 1A–B and **Supplementary file 6**)  Differentially expressed genes (DEGs) used to derived Z-score for computing of dependency scores

Genes (169): CYP4F3 TMEM63B CHMP2A ARSA GJB2 TSPAN9 PLCH2 ATP6AP2 SREBF1 TRPS1 DGLUCY PPIB TRPV4 MMP14 PIR CDKN1A ITM2B PGAP3 FAAH DNASE1L1 PTPRS APOBEC3G GSTA4 RRAS MPZL2 C1R C1RL ORAI3 SMIM14 SLC67A1 CTSD STING1 H2BC12L ALDH3B1 RADX H2AC6 GPX2 TMPRSS4 H2BC5 MFGE8 PER3 DTX2 GM2A ANXA4 CRYL1 LAMP2 DEPP1 CMTM3 APOBEC3F MAN2B2 DDIT4 CD82 UBA7 NCOA3 ARHGEF37 TMEM229B BTN3A3 TEF SEMA3F TSKU CHMP1B LPAR6 KRT15 BBS2 TM4SF19 GSTK1 BLVRB THBS3 PIK3IP1 COL4A5 HSPB1 RALGDS ZC3H12A NINJ1 STAT2 SCD MVP TOB1 PPIC H2BC12 ST6GALNAC2 UBE2L6 ABCG1 YPEL5 CERS4 MT1X SAT1 FAM234A ATP9A LTB4R PTK7 DCAKD CIMAP1B UPK3B TRPM4 NOL3 NAGLU TIMP1 GBP6 IFITM10 AKR1A1 TMEM8B TRIM5 SAA2 APOL1 PCSK9 DNASE2 LRRC23 SLC25A28 TMSB4X PBXIP1 BST2 PRNP ZP3 ING4 BTN3A2 GPRC5C ATP2B4 H2BC21 SPRR1B PLD3 SLC37A2 UBQLN2 VSNL1 SCPEP1 ARRDC3 S100A6 PDIA3 GPCPD1 REEP6 DUSP16 KIAA0513 PROM2 LRP1 OCIAD2 APLP2 TAPBP CRELD1 DHRS7 STARD4 CLU PORCN TMEM219 TRANK1 TCEAL9 RAB27B NUCB1 NLRC5 HSPG2 RNF145 IVD AKR1B10 CCDC146 AMTN MANBA GBP2 PAQR6 TSC22D3 FAM114A1 LYPD3 STARD5 MAGED2 BTN3A1 PIGZ INSIG1 CD24 DMPK SDR42E1 GBP1
Column: elife-57761-supp6.xlsx-Supplementary_file_6-Unnamed_1

Paper: PMC7591259 (part 2 of 3)
